Paper: PMC9861767
Gene lists read by software from the paper's tables and supplementary files (Rummagene). Names were converted to human gene symbols, whatever the organism studied; row order is not kept.

Column: jimaging-09-00003.nxml--Unnamed_0
Caption: recall, f1-score, specificity, and sensitivity from K=10-fold data, were studied on a class-by-class basis (**Table 3**)  K = 10-fold results (after 20 epochs, in %): for specificity (Spec), sensitivity (Sen), precision (Pre), F1 score (Fsc), and recall (Rec)K1RealK2K3K4K5K6K7K8K9K10μ±σ
Genes (7): KRT5, KRT9, KRT10, KRT1, KRT4, KRT3, KRT7
